Paper: PMC9214237
Source: Rummagene, which extracts columns of genes from supplementary tables. Genes are given as human symbols even where the study used another organism, and not in the table's order.

Column: DataSheet1.xlsx-TableS2-Table-S2_Copy_number_variants_CNV_data_of_67_Necroptosis-related_genes_NRGs_in_TCGA-LUAD_datasets; DataSheet1.xlsx-TableS3-Table-S3_Differential_expression_of_67_Necroptosis-related_genes_NRGs_between_normal_and_patients_in_TCGA-LUAD_datasets; DataSheet1.xlsx-TableS4-Table-S4_Results_of_univariate_KM_survival_analysis_for_the_prognosis_of_LUAD_patients_using_67_Necroptosis-related_genes_NRGs
Caption: Click here for additional data file
Genes (67): ALK APP ATRX AXL BACH2 BCL2 BCL2L11 BNIP3 BRAF CASP8 CD40 CDKN2A CFLAR CYLD DIABLO DNMT1 EGFR FADD FAS FASLG FLT3 GATA3 HAT1 HDAC9 HSP90AA1 HSPA4 ID1 IDH1 IDH2 IPMK ITPK1 KLF9 LEF1 MAP3K7 MAPK8 MLKL MPG MYC MYCN OTULIN PANX1 PLK1 RIGI RIPK1 RIPK3 RNF31 SIRT1 SIRT2 SIRT3 SLC39A7 SPATA2 SQSTM1 STAT3 STUB1 TARDBP TERT TLR3 TNF TNFRSF1A TNFRSF1B TNFRSF21 TNFSF10 TRAF2 TRIM11 TSC1 USP22 ZBP1

Column: DataSheet1.xlsx-TableS5-Table-S5_Results_of_correlation_analysis_among_67_NRGs_in_TCGA-LUAD
Caption: Click here for additional data file
Genes (61): ATRX AXL BACH2 BCL2 BCL2L11 BNIP3 BRAF CASP8 CD40 CDKN2A CFLAR CYLD DIABLO DNMT1 EGFR FADD FAS FASLG FLT3 GATA3 HAT1 HDAC9 HSP90AA1 HSPA4 ID1 IDH1 IDH2 IPMK ITPK1 KLF9 LEF1 MAP3K7 MAPK8 MLKL MPG MYC MYCN OTULIN PANX1 PLK1 RIPK1 RIPK3 RNF31 SIRT1 SIRT2 SIRT3 SLC39A7 SPATA2 SQSTM1 STAT3 STUB1 TLR3 TNF TNFRSF1A TNFRSF1B TNFSF10 TRAF2 TRIM11 TSC1 USP22 ZBP1

Column: DataSheet1.xlsx-TableS5-Unnamed_1
Caption: Click here for additional data file
Genes (64): APP ATRX AXL BACH2 BCL2 BCL2L11 BNIP3 BRAF CASP8 CD40 CDKN2A CFLAR CYLD DIABLO DNMT1 EGFR FAS FASLG FLT3 GATA3 HAT1 HDAC9 HSP90AA1 HSPA4 ID1 IDH1 IDH2 IPMK ITPK1 KLF9 LEF1 MAP3K7 MAPK8 MLKL MPG MYC MYCN OTULIN PANX1 PLK1 RIGI RIPK3 RNF31 SIRT1 SIRT2 SIRT3 SLC39A7 SPATA2 SQSTM1 STAT3 STUB1 TARDBP TERT TLR3 TNF TNFRSF1A TNFRSF1B TNFRSF21 TNFSF10 TRAF2 TRIM11 TSC1 USP22 ZBP1

Column: DataSheet1.xlsx-TableS7-Table-S7_Differential_expression_genes_DEGs_between_clusterA_and_clusterB_in_TCGA-LUAD_datasets_489_up-regulated_and_155_down-regulated
Caption: Click here for additional data file
Genes (384): A1CF ADGRG7 ADH7 ADIPOQ AGMO AGXT AKAP14 AKR1C4 ALOX15 ALPG ALPP ALX1 AMBP ANKRD30B ANKUB1 APOA2 APOBEC4 APOF AQP1 ASB11 ASB4 ASCL1 ATP4A B3GALT1 B3GALT5 BMP7 BPIFB2 BPIFB4 BRDT C11orf97 C1orf87 C6orf118 CA6 CALB1 CALCA CALCB CALHM4 CALML5 CALN1 CAMK2B CAPN14 CAPSL CASR CBLIF CBLN2 CCDC190 CCDC92B CD177 CD1A CD207 CDH12 CDH16 CDH2 CDH20 CDH7 CEACAM18 CEACAM7 CEL CER1 CERS3 CFAP161 CFAP299 CFHR5 CGB5 CHAT CHGA CHI3L1 CHP2 CHRNB2 CHST9 CIDEC CIMIP1 CLCA2 CLDN8 CLVS2 CNTNAP2 COX8C CPB1 CPLX2 CPPED1 CRP CSMD3 CTAG2 CTCFL CTNND2 CWH43 CYP2A13 CYP2A6 DCAF4L2 DCDC1 DDC DEFA4 DEFA5 DEFA6 DEFB4A DIRAS2 DKK4 DLK1 DLL3 DLX2 DMBT1 DPYSL5 DRGX DSCAM DSG3 ELANE ELAVL2 ELOVL2 EMILIN3 EPHA5 EPHA6 EPHA7 ERVV-2 EVX2 FAM216B FCGBP FER1L6 FGF21 FGF3 FGF4 FMR1NB FOXN4 FRMD1 FRMPD2 FRRS1L G6PC1 GABRA1 GABRA2 GABRA4 GABRP GBP6 GC GJB4 GKN1 GLB1L3 GNAT1 GNG4 GPR12 GRIK5 GRIN2B GSTA2 H2BC10 H2BC3 H3C7 HAO1 HBE1 HBQ1 HCN1 HEPACAM2 HHATL HMX2 HMX3 HOXB1 HOXB9 HOXD11 HOXD12 HOXD13 HSD3B2 HTR1E HTR3A IL37 INHA INHBE INSL4 INSM1 IRS4 ISL1 ISX KCNH3 KCNJ18 KCNJ3 KCNK10 KCNQ2 KCNV1 KIF19 KIF5C KLK1 KLK12 KLK13 KLK14 KLK15 KLK5 KLK6 KNCN KRT20 KRT23 KRT77 KRTAP5-5 L1CAM LCN15 LGI1 LHX3 LIN28B LINGO2 LMX1A LOC102723475 LRRC18 LRRTM3 LYZL2 MAFA MAGEC1 MGAT4C MIA MMP10 MMP13 MORC1 MORN5 MS4A15 MS4A8 MTMR7 MTTP MUCL3 MYBPC1 MYBPH MYT1 NBPF6 NCAM1 NDST4 NEUROD1 NEUROD4 NKAIN2 NKX2-5 NLGN1 NLRP5 NMUR2 NOL4 NPC1L1 NPPB NR0B1 NR1H4 NRCAM NRGN NRSN1 NRXN1 NSG2 NT5C1A NTS NTSR1 NWD2 NXPH4 OR4C6 OR51B4 OR51B5 OR6T1 PAGE2 PANX3 PAQR9 PAX9 PCSK1 PCYT1B PDCL2 PIWIL1 PIWIL3 PNMA6F PPM1E PPP1R1A PPP1R3A PPP1R42 PRB1 PRB2 PRL PRODH2 PSCA PTH2R PTHLH RAB3B RAET1L RALYL RBMX RBP3 REG1A REG4 RET RFX4 RIMS2 RNF182 ROPN1L RPE65 RPTN RTL1 S100A7 SBK2 SCG3 SCGB3A1 SCGB3A2 SCGN SCN3A SELENOV SEPTIN14 SERPINA10 SERPINA11 SERPINA5 SERPINA6 SERPINB13 SERPINB3 SERPIND1 SHISA3 SHISA9 SHISAL2B SKOR2 SLC10A2 SLC18A3 SLC25A21 SLC28A2 SLC30A10 SLC30A8 SLC38A3 SLC38A8 SLC4A10 SLC6A15 SLC6A5 SLC9A4 SLITRK1 SLURP1 SNTG1 SORCS3 SOX1 SOX11 SPAG11A SPAG11B SPANXB1 SPANXC SPATA16 SPATS1 SPINK13 SPINK4 SPINK5 SPRR2D SPRR2F SRRM4 STOML3 STXBP5L SULT2A1 SUN3 SUSD2 SV2A SYNPR SYT1 SYT4 TACR3 TAGLN3 TBX10 TBX18 TEKT1 TEX13B TEX15 TEX48 TF TFAP2B TFF2 TMEM130 TMEM179 TMEM196 TMEM210 TMEM229A TMEM74 TMSB15A TPH2 TTC29 TUBB2B TUNAR UBE2U UGT1A10 UGT2A1 UGT2A3 UGT2B15 UGT3A1 UPK1B VAX1 VGF VIL1 VSTM2A VTN WDR87 WFDC5 WNT16 XKR7 ZBBX ZBTB8B ZDHHC22 ZIC1 ZIC4 ZMAT4 ZNF488

Column: DataSheet1.xlsx-TableS13-Table-13_Results_of_correlation_analysis_of_immune_cell_infiltration_and_hub_NRGs_in_LUAD_patients
Caption: Click here for additional data file
Genes (7): AXL CDKN2A CYLD FADD HSPA4 MLKL TNFRSF1A
